Source: Rummagene, which extracts columns of genes from supplementary tables. Genes are given as human symbols even where the study used another organism, and not in the table's order.

Genes (19): ATM, BARD1, BRCA1, BRCA2, BRIP1, CDH1, CHEK2, MLH1, MRE11, MSH2, MSH6, MUTYH, NBN, PALB2, PMS1, PMS2, RAD50, STK11, TP53
Column: oncotarget-10-5949-s002.xlsx-Table_S3-Unnamed_1
Caption: variants of unknown significance (VUS), with the clinicopathologic characteristics of these patients summarized in **Supplementary Table 1**

Paper: PMC6800267
